Paper: PMC5859760
Source: Rummagene, which extracts columns of genes from supplementary tables. Genes are given as human symbols even where the study used another organism, and not in the table's order.

Column: 12864_2018_4598_MOESM8_ESM.docx-0-Phenotype
Caption: eQTLs is particularly useful in order to identify candidate genes, which are potentially causative [4**8**]  Table S1. Significant SNPs for the level of expression of the 16 candidate genes. (DOCX 36 kb)
Genes (11): MYH13 SGCB DYSF MYH15 PNPLA7 FN1 COL6A3 TUBB4B CAPN3 CAV3 LRSAM1

Column: 12864_2018_4598_MOESM11_ESM.docx-0-Gene
Caption: gene and WS defect (eQTL15 and QTL12) (Additional file 8: Table S1, Additional file **11**)  Table S2. Primer sequences of the 16 candidate genes and the housekeeping gene (PDE3B). (DOCX 14 kb)
Genes (13): FN1 LRSAM1 CAPN3 TUBB4B MYOCD PNPLA7 PDE3B MYH13 SGCB DYSF CAV3 MYH15 COL6A3
